Paper: PMC8252412
Source: Rummagene, which extracts columns of genes from supplementary tables. Genes are given as human symbols even where the study used another organism, and not in the table's order.

Column: AJH-96-E210-s001.docx-0-GENES
Caption: (FFPE) tissue (n = 2) obtained at the time of LPD diagnosis were available (**online supplemental methods**)  Appendix S1 Supporting information  Click here for additional data file
Genes (40): APAF1 APC ARID3A ATM B2M BCL7A BCL7B BCL7C BCOR BTG1 BTG2 CCND1 CCND2 CCND3 CCNG2 CCR6 CD58 CDKN2A CHD2 CIITA CREBBP FAIM FAS FAT1 FAT4 HLA-A HLA-B HLA-C IGLL5 ITPKB KLHL6 MKI67 MYC PCDH10 PDE4DIP PLA2G4D PTPRD SEMA3A SWAP70 XPO1

Column: AJH-96-E210-s001.docx-1-EP300
Caption: (FFPE) tissue (n = 2) obtained at the time of LPD diagnosis were available (**online supplemental methods**)  Appendix S1 Supporting information  Click here for additional data file
Genes (46): ADGRV1 ATP6AP1 ATP6V1B2 BCL10 BCL2 BIRC3 BRAF CARD11 CD70 CXCR4 CXCR5 EZH2 FGFR3 GNA13 GPR34 GPS2 H1-2 H1-3 H1-4 H1-5 H2AC11 H2AC17 H2AC6 H2BC12 H3C2 H3C8 IRF4 IRF8 KMT2C KMT2D MAP2K1 MAP3K14 MAP3K3 MAP3K7 MCRS1 MSL2 P2RY8 PIK3CD PIM1 RRAGC SOCS1 STAT3 STAT6 TBL1XR1 TET2 TOX

Column: AJH-96-E210-s001.docx-2-CD79B
Caption: (FFPE) tissue (n = 2) obtained at the time of LPD diagnosis were available (**online supplemental methods**)  Appendix S1 Supporting information  Click here for additional data file
Genes (48): AMOTL1 ARID1A BCL6 BTK CMIP DTX1 EBF1 EGR1 EGR2 ETV6 FBXO11 FBXW7 FOXO1 HVCN1 ID3 IKBKB IKBKE IKZF3 KLF2 KRAS LRP1B MEF2B MEF2C MYD88 NOTCH1 NOTCH2 NRAS POU2AF1 POU2F2 PTEN REL RELA RET SF3B1 SGK1 SIN3A SMARCA2 SPEN SPIB TNFAIP3 TNFRSF14 TP53 TRAF3 TRAF7 TRRAP USH2A VMA21 XBP1

Column: AJH-96-E210-s001.docx-3-IRF2BP2
Caption: (FFPE) tissue (n = 2) obtained at the time of LPD diagnosis were available (**online supplemental methods**)  Appendix S1 Supporting information  Click here for additional data file
Genes (5): CTNNB1 DDX3X LEF1 MYCBP2 WAC

Column: AJH-96-E210-s001.docx-6-GENE
Caption: (FFPE) tissue (n = 2) obtained at the time of LPD diagnosis were available (**online supplemental methods**)  Appendix S1 Supporting information  Click here for additional data file
Genes (34): ADGRV1 BCL6 BCL7C BIRC3 BTG1 CARD11 CCND3 CHD2 DTX1 EP300 FAT1 FAT4 FBXW7 HLA-A IGLL5 IRF8 KLF2 KLHL6 KMT2C KMT2D MAP2K1 NOTCH1 NOTCH2 PDE4DIP POU2F2 PTPRD REL RET SF3B1 SPEN TBL1XR1 TNFAIP3 TP53 USH2A

Column: AJH-96-E210-s001.docx-7-TNFRSF14
Caption: (FFPE) tissue (n = 2) obtained at the time of LPD diagnosis were available (**online supplemental methods**)  Appendix S1 Supporting information  Click here for additional data file
Genes (16): CCND2 FAT1 FAT4 FOXO1 H2AC17 HLA-A KLHL6 KMT2C MYD88 PIM1 PTPRD TBL1XR1 TNFAIP3 TP53 TRRAP USH2A
